Source: Rummagene, which extracts columns of genes from supplementary tables. Genes are given as human symbols even where the study used another organism, and not in the table's order.

Genes (11): ATG12 STAT3 JAK2 BECN1 ATG5 ATG7 MAP1LC3A CASP3 ULK1 GAPDH BCL2L1
Column: AJP-14-99.nxml-Table_1-Gene_name

Paper: PMC11210692
